Source: Rummagene, which extracts columns of genes from supplementary tables. Genes are given as human symbols even where the study used another organism, and not in the table's order.

Genes (48): ABHD11, ADAMTS9, ANO1, BMP5, BRD3, CXCR5, DCAF12, DCBLD1, DLGAP1, DSTYK, ERGIC1, EYA4, FMN2, FUT6, GNA12, HPGD, IRS2, KLF4, LMOD1, LRBA, LY86, MED13L, MPPED1, NID2, NXN, OR2AE1, PCNT, PDGFB, PKM, PRDM1, PRICKLE2, RREB1, RUNX2, SCUBE1, SRGAP1, STC1, STK39, TNFSF18, TOX, TRIM27, TSPAN8, UGT8, USP12, VAV2, VCAN, WNT7B, ZBTB40, ZNRF3
Column: v1.xml-Table_1-Closest_gene_RefSeq

Genes (15): ADAMTS15, ARHGEF19, ERBB2, F2, GPRIN2, KBTBD4, LEMD3, PGAP3, PRMT2IP, SETBP1, SIPA1, SPSB1, STARD3, TMEM170A, XTBD1
Column: v1.xml-Table_2-ENSEMBL_identifier; v1.xml-Table_2-Gene

Genes (9): ABCA2, ACP6, BNIP2, CCDC183, CDKAL1, CSRNP1, PLEKHG6, PSMC5, TOX4
Column: v1.xml-Table_3-Gene

Genes (27): ARHGEF4, ATP2C2, ATP8B1, BECN1, CBFA2T3, CDK6, CLIP1, EPB41L2, FBLN7, FBXO38, GAB1, GBE1, IFITM1, LIF, LINGO4, LLGL1, ME3, OR51E2, PCSK7, PSMC3IP, PSMD13, RHOG, RPL5, SLC49A4, SMAD4, TAGLN, TSLIG3A
Column: v1.xml-Table_4-Gene

Genes (6): AXIN1, GJA4, LMX1B, NRBP1, PLA2G15, TTLL13
Column: v1.xml-Table_5-Annotated_Gene

Paper: PMC10094749
